Paper: PMC5443534
Gene lists read by software from the paper's tables and supplementary files (Rummagene). Names were converted to human gene symbols, whatever the organism studied; row order is not kept.

Column: pntd.0005527.s003.xlsx-Osman_et_al_TableS2_DE_gene_lis-ensemble_gene_id; pntd.0005527.s003.xlsx-Osman_et_al_TableS2_DE_gene_lis-gene_name
Caption: **S2 Table**  DE gene list for low dose subjects.(XLSX)  Click here for additional data file
Genes (102): ADAR, AFF1, ALPK1, ANKRD22, APOBEC3B, APOL1, APOL2, APOL6, B3GALT2, BAG6, BATF2, CANT1, CD274, CMPK2, DDX60, DTX3L, EIF2AK2, EPSTI1, ETV7, FBXO6, FCGR1A, FFAR2, FRMD3, GBP1, GBP2, GBP4, GBP5, GK, HELZ2, HERC5, ICAM1, IFI16, IFI35, IFI44, IFI44L, IFI6, IFIH1, IFIT1, IFIT2, IFIT3, IFITM3, IRF1, ISG15, KCNJ15, KREMEN1, LAMP3, LAP3, LHFPL2, LIMK2, LRRC40, MAFB, MAP2K3, METTL5, MX1, MX2, MYOF, NAPA, OAS1, OAS2, OAS3, OASL, PARP12, PARP14, PARP9, PFKFB4, PHF10, PHOSPHO1, PLAUR, PLSCR1, POLG2, PSTPIP2, R3HDM4, RHBDF2, RIGI, RNF213, RPA3, RSAD2, SAMD9L, SBNO2, SECTM1, SERPING1, SHKBP1, SIGLEC1, SIPA1L1, SP110, STAT1, STAT2, TAP1, TAP2, TMEM63C, TRAFD1, TRANK1, TRIM22, TRIM25, TYMP, UBE2L6, WARS1, XAF1, ZBP1, ZCCHC2, ZNF569, ZNFX1

Column: pntd.0005527.s005.xlsx-Osman_et_al_TableS4_IPA_upstrea-å_2000-2016_QIAGEN_All_rights_reserved
Caption: **S4 Table**  IPA predicted upstream regulators in high and low dose subjects.(XLSX)  Click here for additional data file
Genes (8): IFNA2, IFNG, IFNL1, IRF3, IRF7, MAPK1, PRL, STAT1
